Paper: PMC7113839
Source: Rummagene, which extracts columns of genes from supplementary tables. Genes are given as human symbols even where the study used another organism, and not in the table's order.

Column: mmc2.xlsx-Supplementary_file_1-Upstream_Regulator
Caption: Supplementary appendix 2
Genes (83): BCL6 BRD2 CBX5 CDC73 CDK9 CEBPA CHRNA3 CNOT7 COMMD1 CSF3 CXCL13 DDB1 DNAJB4 DPH5 EBF1 EBI3 FGF7 HDAC4 HDAC5 HDAC9 HOXA11 HSD11B1 ID2 IFNA2 IFNE IFNG IFNL1 IFNL4 IKZF1 IL27 IL4 IRAK1 IRF4 IRF7 IRF9 JAK1 KIT LMNA MAP2K3 MAP2K6 MAP3K7 MAPK1 MSC MTA3 NFATC3 NFKBIZ NLRC5 NOD2 NOS2 NPC1 NPC2 NUPR1 PF4 PGR POU2F1 PRKN PTPRC RAF1 RARB RORC SFTPA1 SPI1 SRC STAT1 STAT5A STAU1 SUMO1 SUMO3 TAB1 TAPBP TGM2 TLR2 TLR3 TNF TNFSF11 TUG1 TXN UBE2I USP13 WAS ZBTB16 ZNF148 ZNF423
